Paper: PMC13557700
Source: Rummagene, which extracts columns of genes from supplementary tables. Genes are given as human symbols even where the study used another organism, and not in the table's order.

Column: Table1.docx-0-ABCB7
Genes (15): ABCG5, DKC1, BPGM, ABCG8, ADD1, CDIN1, ALAS2, ADA2, EPB41, YARS2, ALDOA, ADA, ENO1, ANK1, CDAN1

Column: Table1.docx-0-EPB42
Genes (15): G6PD, GYPC, GSR, GATA1, HBA1, GYPA, HK1, GSS, FECH, GPI, STOM, HBB, GCLC, GPX1, HMOX1

Column: Table1.docx-0-HSPA9
Genes (13): LPIN2, PGD, KLF1, NT5C3A, PGK1, KIF23, PIGT, KCNN4, PIEZO2, PIEZO1, PKLR, PIGA, PUS1

Column: Table1.docx-0-RhAG
Genes (14): RPS19, RPS17, RPL9, RPL35A, RPS24, RPL11, RPL27, RPL26, RPS26, RPS10, RPS27, RPS7, RTEL1, RPL5

Column: Table1.docx-0-SBDS
Genes (14): SLC4A1, TINF2, SPTB, SEC23B, SLC19A2, UGT1A1, STEAP3, SPTA1, SLC25A38, TPI1, SLC2A1, TMPRSS6, SLC11A2, TRNT1
